Source: Rummagene, which extracts columns of genes from supplementary tables. Genes are given as human symbols even where the study used another organism, and not in the table's order.

Genes (24): RUNX1, FGFR1, FGF19, RNF43, CDH1, PTEN, AKT1, TP53, RYR2, MAP3K1, PIK3CA, ESR1, FAT2, FGFR2, RB1, FGF3, CCND1, CBFB, MYC, TBX3, ABCA13, BRCA2, ARID1A, RAD51C
Column: mmc1.docx-3-Gene

Genes (25): TP53, RUNX1, AKT1, BRCA2, ESR1, RAD51C, MYC, CDH1, FGFR1, RYR2, ABCA13, CCND1, TBX3, FGF3, FAT2, MAP3K1, PTEN, FGF19, ARID1A, PIK3CA, FGFR2, GATA3, CBFB, RB1, RNF43
Column: mmc1.docx-4-Gene; mmc2.xlsx-Tab15_RGA_TCGA-Details_of_mutations_and_copy_number_status_in_the_TCGA_subcohort

Genes (756): STAT1, BMPR1B, WNT6, RAD54L, CCL5, RRM2, POLQ, BMP7, HEG1, IL3RA, CCR2, LEFTY2, HLA-E, BNIP3, RASGRF1, PIK3R1, IL22RA2, FAP, BLVRA, CACNG6, PTTG1, WEE1, SIX1, LAMB3, PIP, PECAM1, GTF2H2, SOX2, HELLS, IL2RB, PPP2CB, E2F1, PCK1, GADD45A, ACVR1C, IRF6, POLD1, CD44, HDC, KDR, MCM3, AURKB, MCM2, CFD, GZMM, KIF23, SFRP4, MMRN2, NR4A3, CA12, CD84, MIA, ACTR3B, IKZF3, CDK4, CD24, MMP14, CDK1, CXCL12, ASPN, PDGFRA, HIF1A, TYMS, WDR77, PIK3R3, LAG3, INHBB, TNN, EIF3B, THBS1, PIK3R2, DLL3, COLEC12, SOX9, VIT, BCL11A, DHRS2, HLA-DMA, ARID1A, HAS1, MRE11, PBX3, CENPF, WNT2, KIF2C, PKMYT1, GDF5, MUS81, SOX10, NAT1, CDKN2A, MKI67, SFN, NASP, AGTR1, ELF3, EGF, CHI3L1, FGF10, THY1, GNG4, HOXA5, LFNG, S100A14, CKMT1A, VEGFD, SMAD4, CCNE2, GRIA3, NETO2, AKT3, JAK2, COL4A6, MMP9, TMEM45B, TP53, PIM1, SOX17, PCNA, FLT3, BMPR2, SHC4, PFDN2, CDH2, COL11A1, COL27A1, ZNF205, TEK, EIF2AK3, PRKDC, POPDC3, RNASE2, TCF7L1, CACNA2D3, CLEC14A, PDCD1, CLEC5A, PRLR, ITGB6, DKK2, ABCA8, SMAD5, BCL2, NUPR1, ETV7, IGF1, TBX1, SCUBE2, SPRY4, FGF18, PYCARD, MTOR, ZFYVE9, TAP2, PDK4, RNF103, COL6A3, GZMH, VEGFA, WIF1, HDAC2, IL2RA, KRT5, EIF4E2, MLPH, CACNG1, KIF14, ALDOA, IL4R, KRT14, RB1, ANGPT1, NOD2, CCND2, ALDH1A1, DLL4, SERPINB5, CDKN1A, TPSAB1, GZMA, APH1B, HBB, GRB2, ROCK1, MFNG, PGR, TNFAIP6, MT1G, PDGFRB, MME, KRT17, NRXN1, SPDEF, HDAC6, NCAPH2, CDC14B, MEOX2, LTB, SLC39A6, CHRNA5, GATA3, SYTL4, AURKA, TAP1, PARP1, FGFR2, TMPRSS2, SLPI, SACK1D, NEIL1, DLL1, ESPL1, SERBP1, MMP7, ID4, EDNRB, FGF9, MAD2L1, GJB2, PMS2, CD19, MAML2, CXXC5, ARNT2, E2F5, DCN, WNT5B, EPAS1, IL1R2, HAPLN1, SMC1B, TGFB2, GADD45G, BAG1, PIK3CD, SOCS1, PIK3R5, NSD1, UBE2C, LAMC2, SFRP1, PTGDS, ADD1, MELK, FGL2, LAMA3, SIGIRR, DDX39A, MSR1, CACNG4, CLDN1, HK2, ELOVL2, PPP2R2C, IL24, RASAL1, VCAN, CDK6, CAV1, CXCL13, CLDN7, CEACAM5, FGF7, CXCL5, PLAT, FOXA1, TIGIT, RBL1, PRC1, PSMB7, RORA, NTRK2, MAP2K4, COL9A3, KLRK1, ELK3, CDC14A, SKA3, JAK3, BIRC5, CCL2, MMP3, PRF1, TGFBR2, PLCB1, ECM2, CDH5, FGF2, SOCS3, SIDT1, PALMD, FLNC, DKK1, CLDN3, PPARG, BMP8A, FOSL1, CHIT1, DUSP4, BMP6, BRCA2, WNT11, PLA1A, HOXB3, CYP4F3, PSMB9, ITGA6, ERCC1, PREP, GRB7, INHBA, LIFR, CD276, THBS4, TLX1, TSPAN1, TLE3, TBC1D9, MYC, BMP4, GATA4, ID2, NSD3, PIK3CG, WNT7B, SMAD3, BLM, SLC44A4, CPA3, SCARA5, COMP, CDC25C, WNT10A, CDKN1C, SMURF2, HEMK1, NR4A1, IFT140, BCAS1, SERPINH1, NRXN3, NDC80, PLA2G4A, IL20RB, ACVRL1, PARP2, GADD45B, ANLN, CREBBP, ADM, ACVR1B, CD36, CRYAB, DEPDC1, ASPM, UBE2T, NUMBL, FZD9, CAMK2B, NEIL2, DTX4, GNLY, IL1RN, FOXM1, ST6GALNAC2, LTBP1, HLA-DQA1, PRKACA, CCNA1, ZEB2, EYA2, ITGB3, ATAD2, CDKN2B, GPX3, WNT5A, FGFR3, LIF, CD163, ERBB4, GREM1, NFATC1, MAP3K12, SRPX, CNTFR, DPT, CDC7, KIFC1, PPP2R1A, FREM2, BAD, CETN2, FSTL3, SFRP2, HLA-DQB1, SMAD1, DTX3, SUV39H2, NEIL3, AXIN1, JAM2, BBOX1, EXO1, OAS3, CKB, BCL2L1, PRKACB, ATOSA, KRT7, TCF4, SPP1, NEO1, FUT3, DIPK2B, JAG1, AXIN2, HLA-B, NPEPPS, PLA2G3, MDM2, GRIN1, TWIST1, ZBTB16, MIS18A, ANXA9, NGFR, WNT4, CDH3, WT1, HLA-DPB1, EFNA5, DNAJC12, GDF15, KIT, RUNX3, ZFPM2, MYBL2, TTK, CDKN2C, CDC25A, TNKS2, PRKCB, MAF, MARCO, HDAC1, CCR5, FGF12, ICAM1, CXCL9, AR, CCNE1, HLA-A, JAG2, MAPK10, CCND1, SKP2, CTSW, TFDP1, HLA-C, PIK3CA, NDP, TNF, DDR2, BCL6B, EYA1, CALML5, SPRY2, SHMT2, BDNF, IRX1, PLCB4, EMCN, ERBB2, TNFSF10, MAPT, H1-2, EFNA3, TLR4, TTYH1, VIM, TGFB3, TOP2A, CCL21, PAX8, H3C10, NOTCH2, FLRT3, IL13RA1, NPR1, RAC2, BAIAP3, OLFML2B, TIE1, ENPP2, IL10RA, LEP, PDCD1LG2, S1PR1, CDKN2D, CXCL10, DUSP6, CYBB, TUBA4A, HMGA1, TFF1, LEMD1, CKS1B, IL11RA, IGF1R, CACNA1H, DSC2, B3GNT3, RBX1, NRCAM, SPC25, HOXA7, BMP2, DDB2, DLGAP5, RPS6KB2, AREG, RORB, TYMP, FLI1, FZD7, WRN, LEF1, FGFR4, PARP4, AGT, SNAI1, GLI3, HGF, FSTL1, CSF3R, BMPR1A, FHL1, SPRY1, EGLN3, BNC2, TSPAN7, SHC2, SOCS2, EYA4, PRKAA2, MAPK8IP2, IL6, LEPR, PLD1, ETV4, XRCC3, XRCC2, BBC3, EP300, COL2A1, ADCY9, HOXB13, IDO1, NOTCH1, LAD1, RFC4, RAD52, ITGAV, KRT6B, PROM1, STC1, ROCK2, CCR1, KCNB1, SMO, PTCH1, CDKN3, CD274, GAS1, RELN, CEACAM6, PPARGC1A, BCL2A1, SPN, IL6R, TCEAL1, DTX1, PLA2G4F, NOTCH3, FOS, FAM124B, ZIC2, F3, RAD51C, MED1, HDAC10, IBSP, CDKN1B, BAX, RASGRP1, IL12RB2, MMP11, PDE9A, CDH1, CHEK2, PTGS2, IL1B, ITPR1, PSMB10, LPL, GPR160, ESR1, OCLN, PLCE1, MET, PLA2G2A, PLAAT4, NCAM1, PTGER3, GASK1B, NUDT1, IL7R, ISG15, PDGFB, KIAA0040, CCL3L1, PGK1, BORCS7, PHGDH, KIF11, FZD8, GHR, FOXC2, CXCL8, SHE, KAT2B, TRIP13, CDC6, CLDN4, NFKBIZ, MUC1, TWIST2, BTG2, TNKS, LRP2, HLA-DOB, PSAT1, EGFR, FOXP3, HDAC5, FGF1, FST, FGF13, MLH1, PTEN, ATP10B, TGFB1, NUF2, FOXC1, CD1E, CCL4, HES1, HLA-DRB1, MAPK1, HSPA2, CDC25B, TIMP4, ROBO4, SELE, CD34, HLA-DMB, TMPRSS4, EIF4EBP1, CHAD, MS4A2, PALB2, HDAC11, OGN, H2BC26, PRKX, HLA-DPA1, CMKLR1, JAK1, GZMB, CD27, EDN1, RBL2, HOXA9, CCNA2, CCL8, CDCA8, TYK2, GPC4, H2BC9, TAPBP, MYCN, FXYD3, CDCA5, IL20RA, FBN1, MAPK3, BAIAP2L1, SNAI2, CD8B, CEP55, BMP5, BRCA1, CACNA2D1, GABRP, COL7A1, ITGB1, ORC6, SLC2A1, CACNA1D, S100A7, FZD10, CXADR, FNBP1, HLA-DRA, APOD, SKP1, PAX5, SP1, ENO1, RPS6KA5, ZEB1, CCNB1, GSK3B, CCL7, MYCT1, THBS2, GRIN2A, APOE, CDC20, RPS6KB1, RAD51, HNF1A, RAC3, CDCA7L, CXCR6, CD68, CBLC, ISM1, BAMBI, LRRC32, PRKCA, GGH, MLLT3, AGR2, JCAD, ATM, TFF3, CD8A, FANCF, JUN, ADAM12, RASGRF2, EREG, ID1, NKG7, EGLN2
Column: mmc2.xlsx-Tab4_Gene_expr-Baseline_NanoString_gene_expression_log2_values_in_the_NanoString_cohort; mmc2.xlsx-Tab5_Gene_expr_TCGA-Baseline_NanoString_gene_expression_log2_values_in_the_TCGA_subcohort; mmc2.xlsx-Tab26_Diff-Expr_TAM-Differential_analysis_of_baseline_NanoString_gene_expression_log2_values_between_responders_and_non-responders_in_TAM_group_of_the_NanoString_cohort; mmc2.xlsx-Tab27_Diff-Expr_AI-Differential_analysis_of_baseline_NanoString_gene_expression_log2_values_between_responders_and_non-responders_in_AI_group_of_the_NanoString_cohort

Genes (116): MDM2, MAP2K1, ARAF, RAD50, NF2, PPARG, SF3B1, CBFB, ESR1, NOTCH3, TBX3, BRCA2, MYCN, TSC1, NRAS, U2AF1, CDK12, MET, FLT3, MDM4, PIK3CA, JAK1, RAD51D, ERBB3, IGF1R, SMARCA4, AKT3, MED12, NTRK3, ATRX, SMO, FGFR3, MAPK1, ERBB2, NBN, FAT2, FGFR1, NOTCH1, PTCH1, ALK, FAT3, PPP2R1A, AKT1, CCND1, POLE, MSH6, MTOR, STK11, RET, NOTCH2, ROS1, PTEN, BRCA1, TSC2, CDKN1B, FGF3, FGFR2, DDR2, GATA2, EGFR, MLH1, PALB2, PIK3R1, CDKN2A, ERCC2, IDH1, RUNX1, MUTYH, ARID1A, MAP2K4, CDH1, FGF19, ABCA13, RYR2, TP53, SMARCB1, MYC, KIT, H3-3A, ATM, GATA3, ATR, CHEK2, CREBBP, JAK3, PDGFRA, MYD88, RAD51C, AR, PIK3CB, MYCL, FAT1, CCND2, IDH2, SETD2, RNF43, H3C2, CDK2, SLX4, FANCD2, MAP3K1, CDK4, FANCA, KRAS, CDK6, FANCI, MSH2, HRAS, NF1, RB1, GNAS, CHEK1, ARID1B, TERT, CDKN2B, NFE2L2
Column: mmc2.xlsx-Tab14_RGA-Details_of_mutations_and_copy_number_status_in_the_NanoString_cohort

Paper: PMC12681821
